Paper: PMC7063070
Source: Rummagene, which extracts columns of genes from supplementary tables. Genes are given as human symbols even where the study used another organism, and not in the table's order.

Column: Table_2.xlsx-Table_2_1_-_List_of_proteins-Unnamed_2; Table_2.xlsx-Table_2_3_PPI_network_data-Unnamed_1
Caption: detected 153 proteins with at least 99% confidence from IACs isolated from MDA-MB-435S cells (**Supplementary Table S2.1**)  Click here for additional data file
Genes (142): HNRNPU, KANK1, ENO1, RPL32, FN1, SLC25A5, PPFIBP1, GAPDH, ANXA2, F5, RAC1, COL8A1, TLN1, PHLDB1, TGFB2, EEF2, PLEC, KRT1, MYO6, POSTN, SPTAN1, DYNC1H1, PFKP, VIM, KRT2, LTBP4, MYO1C, ILK, GSN, HNRNPC, PDLIM7, ERC1, SVIL, TUBB, RPL6, LDHA, DKK1, EEF1A1, DDX5, SYNM, PPIA, EIF4A1, TGFBI, HBA2, PHLDB2, SNRPE, SORBS1, PLAT, PKM, KANK2, C4A, SORBS2, CRISPLD1, VTN, KRT10, CSRP1, ACTN4, HSPA8, C1QTNF3, CD55, NES, MACF1, LTBP1, ACTB, MYO5A, MATN2, RPS3, LPP, PLG, LUZP1, RPL23A, C3, HSPA1B, SRPX, PPP1R12A, PFN1, KRT5, LIMD1, SEMA3A, PPFIA1, ADAMTS1, HSP90AB1, ITGAV, RPS11, SEMA3C, EMILIN1, CNN2, QSOX1, RPS27A, MSN, KRT16, VCL, MDK, CNN3, TIMP3, PEAK1, TUBA1B, THBS1, HABP2, CTHRC1, PRSS23, TLN2, SFRP1, NUCLEOLIN, MYH9, SEMA3D, KRT6B, SLIT2, FLNA, MAP4, ALB, RAN, DYNLL1, RPL13, HMCN1, TPI1, TFPI, SEMA3E, THSD4, SERPINE1, TPM3, TNC, LMNA, RPS26, GDF15, MVP, LGALS1, TNS3, AHNAK, ACTN1, RPS8, FLNB, A2M, RPL36AL, KRT9, ANXA1, FBLIM1, UTRN, IQGAP1, ITGB5, CLTC, SPTBN1

Column: Table_2.xlsx-Table_2_5_New_adhesome_proteins-Unnamed_2
Caption: detected 153 proteins with at least 99% confidence from IACs isolated from MDA-MB-435S cells (**Supplementary Table S2.1**)  Click here for additional data file
Genes (30): GAPDH, HABP2, TPI1, C1QTNF3, SFRP1, HSPA1B, PFN1, TUBB, SRPX, CRISPLD1, KRT16, KRT9, ALB, LTBP4, RPL36AL, VTN, DKK1, KRT6B, F5, RPL13, PLG, QSOX1, HBA2, A2M, RAN, RPS27A, RPS3, C4A, CD55, HSP90AB1
